Gene lists read by software from the paper's tables and supplementary files (Rummagene). Names were converted to human gene symbols, whatever the organism studied; row order is not kept.

Genes (2496): AAAS AAK1 AAMDC AARS1 AARSD1 AATF ABCA10 ABCB8 ABCC10 ABCC11 ABCC3 ABCD4 ABHD12B ABHD3 ABI1 ACAD11 ACAP1 ACAT1 ACO2 ACOX1 ACOXL ACP1 ACSF3 ACSL1 ACTG1 ACTL10 ACTL6A ACTN1 ACTR3 ACTR6 ACVR2B ADAM10 ADAM20 ADAM21 ADAMTS10 ADAP1 ADARB1 ADAT3 ADCY3 ADCY6 ADGRB2 ADGRE2 ADGRF1 ADHFE1 ADK ADORA2A ADRM1 ADSS1 ADSS2 AFAP1 AFG3L2 AGAP1 AGAP3 AGK AGO2 AGRN AHCYL2 AHRR AIDA AIF1L AK4 AK7 AKAP13 AKAP9 AKR1E2 AKT1 AKT2 AKTIP ALDH16A1 ALDH18A1 ALDOC ALMS1 ALOX12 ALPK1 AMIGO3 AMPD3 ANAPC11 ANGPTL2 ANK2 ANKDD1A ANKFN1 ANKLE2 ANKMY1 ANKRD11 ANKRD12 ANKRD13D ANKRD17 ANKRD20A1 ANKRD26 ANKRD62 ANKS3 ANO1 ANO6 ANO8 ANP32A ANTKMT ANXA3 ANXA4 ANXA5 ANXA6 AOPEP AP1M1 AP1S1 AP2A2 AP2B1 AP3D1 AP3M1 AP4M1 AP5S1 AP5Z1 APBA3 APC APLP2 APRT APTX ARAP1 AREG AREL1 ARFIP2 ARFRP1 ARG2 ARHGAP22 ARHGAP23 ARHGAP33 ARHGAP4 ARHGAP42 ARHGAP45 ARHGEF1 ARHGEF10 ARHGEF10L ARHGEF11 ARHGEF12 ARHGEF2 ARHGEF4 ARHGEF40 ARID1B ARID3B ARID4B ARID5A ARIH2 ARL5A ARL8B ARMC6 ARMC9 ARMCX5 ARMCX6 ARNT2 ARPC5 ARRB1 ARSA ASAP3 ASCC2 ASIC3 ASIC4 ASL ASPH ATE1 ATF7IP2 ATG16L2 ATG5 ATG9B ATN1 ATOSB ATP1A1 ATP1A3 ATP2A3 ATP2B1 ATP5MF ATP5MF-PTCD1 ATP6AP1 ATP6V0D1 ATP6V1B1 ATP6V1C2 ATP6V1D ATP6V1E2 ATP6V1F ATP8B1 ATP9B ATPAF1 ATXN1L ATXN2 ATXN7L2 AURKAIP1 AXDND1 AXIN1 AZI2 AZIN2 B4GALNT1 B4GALNT3 B4GALNT4 BAALC BAHD1 BAIAP2 BAP1 BAZ2A BAZ2B BBOF1 BBS1 BBS12 BCAN BCAR3 BCAS3 BCL2L11 BCL2L12 BCL7B BCL7C BCO2 BCR BDH1 BECN1 BEND7 BICDL1 BICDL2 BICRA BMERB1 BMP1 BMP8A BOD1L1 BORCS7 BPTF BRAF BRAT1 BRCA1 BRD3 BRD4 BRD7 BRD8 BRD9 BRF1 BRMS1 BROX BRPF3 BRSK1 BTBD1 BTBD2 BTBD8 BTNL9 BTRC C11orf58 C15orf40 C16orf95 C17orf100 C1GALT1C1L C1QTNF6 C1RL C1orf159 C1orf198 C1orf216 C1orf50 C1orf52 C20orf144 C2CD2L C2orf15 C8orf76 CA5B CACNA1A CACNA1D CACNA1H CACNA2D2 CACNB3 CACNB4 CACYBP CALCOCO1 CALD1 CALML4 CALR CAMK1 CAMK2G CAMSAP1 CAMSAP3 CAPG CAPN10 CAPN11 CAPN15 CAPN3 CAPRIN2 CARD10 CARD14 CARD19 CARD9 CARNS1 CARS1 CASC3 CASKIN2 CASP2 CAST CASZ1 CATSPERG CATSPERH CBARP CBFB CBX3 CBX7 CC2D1A CC2D1B CC2D2A CCDC12 CCDC136 CCDC157 CCDC159 CCDC18 CCDC191 CCDC24 CCDC25 CCDC32 CCDC33 CCDC40 CCDC57 CCDC78 CCDC88C CCDC9 CCDC91 CCDC9B CCHCR1 CCM2 CCM2L CCNF CCNY CCP110 CCS CD27 CD276 CD2AP CD302 CD320 CD6 CDC40 CDC45 CDCA7 CDH13 CDH15 CDH22 CDHR2 CDHR3 CDIN1 CDK10 CDK11A CDK18 CDK20 CDK3 CDK8 CDR2 CDSN CEBPA CECR2 CELF1 CELF3 CELSR2 CENPL CENPM CENPS CENPS-CORT CENPV CEP120 CEP152 CEP164 CEP192 CEP41 CEP43 CEP76 CEP83 CEP85L CEP89 CERT1 CETN2 CFAP119 CFAP36 CFAP410 CFAP43 CFAP44 CFAP57 CFAP70 CFAP92 CGNL1 CHADL CHAF1A CHCHD10 CHCHD3 CHCHD6 CHD1 CHD2 CHD3 CHD4 CHD7 CHD8 CHLSN CHMP3 CHMP4A CHN2 CHPT1 CHRNA3 CHRNA7 CHRNB1 CHRNE CIAO3 CIMAP1B CIRBP CIT CIZ1 CKAP5 CKMT1A CLASRP CLCN2 CLDN20 CLHC1 CLIP1 CLIP2 CLIP3 CLK3 CLMB CLMP CLN8 CLP1 CLPP CLPTM1 CLTCL1 CLUH CLUL1 CMC1 CMIP CMTR2 CNDP2 CNKSR1 CNOT10 CNOT11 CNOT12 CNOT6 CNOT8 CNTNAP1 CNTROB COA4 COG2 COL16A1 COL18A1 COL1A1 COL27A1 COL6A2 COL7A1 COLGALT1 COMMD10 COMMD4 COMMD9 COPA COPE COPS4 COQ6 COQ7 COQ8B CORO6 CORO7 CORO7-PAM16 COTL1 COX18 COX20 COXFA4L2 CPB1 CPEB3 CPLX1 CPNE2 CPNE7 CPOX CPSF4 CPSF7 CPTP CPVL CRACR2A CRAMP1 CREBBP CREBRF CRELD1 CRELD2 CRIP2 CROCC CRTC3 CRYBG1 CSGALNACT2 CSNK2A1 CSTB CTBP2 CTDNEP1 CTDP1 CTDSPL2 CTNNBL1 CTNS CTR9 CTSZ CTTN CTU2 CUEDC2 CUL3 CUL7 CUL9 CWC27 CXXC1 CYB561D2 CYB5R3 CYGB CYP1B1 CYP2R1 CYP2U1 CYP4F12 CYP4V2 CYREN CYRIB CYSTM1 CYTH1 CYTH3 CYTH4 DAAM2 DACT3 DAGLA DAP DAPK2 DAZAP1 DBH DBN1 DBNDD1 DBNL DBP DCAF5 DCC DCTN1 DCUN1D3 DCUN1D5 DDAH1 DDI2 DDX17 DDX19A DDX19B DDX23 DDX27 DDX3X DDX4 DDX46 DDX6 DEAF1 DECR2 DEF8 DENND10 DENND4A DEPDC5 DEPP1 DEPTOR DESI1 DGCR8 DGKA DGKD DGKG DGKZ DGLUCY DHODH DHRS11 DHX36 DHX37 DHX38 DHX58 DHX9 DIAPH1 DIAPH3 DIP2B DIP2C DIPK1A DIPK2B DKC1 DLG2 DLGAP1 DLK2 DLX2 DMPK DMTN DNAH1 DNAH17 DNAI1 DNAJB12 DNAJB13 DNAJB14 DNAJB2 DNAJB5 DNAJC11 DNAJC13 DNAJC14 DNAJC17 DNAJC2 DNAJC24 DNAJC7 DNAJC8 DNAJC9 DNASE1 DNLZ DNM1 DNM2 DNTT DOC2A DOCK1 DOCK6 DOCK7 DORIP1 DOT1L DPCD DPF1 DPF2 DPM2 DPP9 DPYD DRC2 DRC4 DRC9 DTWD2 DTX2 DUOX1 DUSP22 DUSP3 DXO DYNC1LI1 DYNC2LI1 DYNLT2B E2F4 E4F1 EAF2 ECE1 ECHDC2 ECI1 ECSIT EDC3 EDRF1 EFCAB11 EFCAB5 EFEMP2 EGLN2 EHBP1 EHMT1 EIF2B5 EIF3J EIF3L EIF4E2 ELFN2 ELL ELMO2 ELP5 EMC1 EMC3 EME2 EMID1 EML2 EML3 ENDOU ENG ENTPD1 ENTPD5 ENTPD6 ENY2 EPB41 EPB41L2 EPC2 EPHA1 EPHX2 EPOR EPS15L1 EPS8L2 ERBB2 ERC1 ERCC6 ERCC6L2 ERCC8 ERI2 ERI3 ERICH1 ERN1 ERVK3-1 ESYT2 ETFB ETV3 EVA1B EVI5L EVL EVPL EWSR1 EXD3 EXOC3 EXOC7 EXOSC10 EXOSC7 EXTL3 EZH2 FA2H FAAP20 FADS1 FADS2 FAH FAHD2B FAM117A FAM131A FAM131C FAM156A FAM186B FAM193A FAM193B FAM204A FAM20C FAM219B FAM228B FAM234A FAM76A FAM91A1 FANCA FANCL FAR1 FARP1 FARP2 FASTKD5 FAXDC2 FBF1 FBL FBP2 FBRS FBRSL1 FBXL18 FBXL19 FBXL5 FBXL6 FBXO11 FBXO24 FBXO27 FBXO32 FBXO41 FBXO7 FBXW4 FCHO1 FCSK FDXR FERMT3 FERRY3 FEZF1 FGD4 FGF1 FGF17 FGFR4 FHAD1 FHIP2B FKBP11 FKBP9 FKRP FLCN FLII FLOT2 FLYWCH2 FMNL1 FMNL2 FN3K FN3KRP FNBP1 FNIP1 FOCAD FOXK2 FOXN1 FOXO6 FOXP2 FOXRED2 FPGS FRA10AC1 FRAS1 FRMD4A FRS3 FSD1L FTH1 FTO FTSJ1 FTSJ3 FUBP3 FUT9 FXYD1 GAA GAB1 GABPB1 GADD45A GADD45B GAK GALK1 GALNS GALNT16 GALT GANC GAR1 GARRE1 GAS2L2 GATA2 GATAD2B GATD1 GCFC2 GCSH GET4 GFM2 GGA1 GGACT GGNBP2 GGPS1 GGT1 GHRL GIGYF1 GIGYF2 GLB1L2 GLCE GLDC GLI4 GLOD4 GLRX GLYATL1 GMDS GMEB2 GMPPB GMPR GNAI1 GNAL GNAO1 GNAS GNB1 GNL3 GNPTG GNRHR GOLGA2 GOLGA4 GOLGA7B GOLGA8A GOLGA8B GOLGA8J GOLGB1 GOLM1 GOLM2 GORAB GORASP1 GOSR1 GOSR2 GP1BB GPAT2 GPATCH8 GPBP1L1 GPC3 GPD1 GPER1 GPHN GPR146 GPR162 GPR17 GPR62 GPRC5C GPRC5D GPT2 GRAMD1A GRAMD1B GRB10 GREB1 GRIK2 GRIN1 GRIN2C GRIN3B GRIP2 GRIPAP1 GRK2 GRK3 GRWD1 GSDMB GSE1 GSN GSS GSTCD GSTM2 GSTM4 GTF2H2 GTPBP4 GTPBP6 GUK1 GYS1 H3-3B HACD3 HADH HAGH HAPLN3 HAT1 HAUS5 HAUS7 HDAC10 HDAC6 HDAC7 HDDC2 HDGFL2 HEBP1 HECA HELZ2 HERC3 HERC4 HEXD HGSNAT HIBCH HIKESHI HINFP HIP1 HIP1R HIRIP3 HK1 HLA-F HLCS HMGA2 HMGB1 HMGB2 HMGN3 HNRNPA1L3 HNRNPA2B1 HNRNPAB HNRNPD HNRNPH3 HNRNPL HNRNPM HNRNPUL1 HOMER2 HOMER3 HOOK2 HOXA1 HOXA10 HOXA2 HOXA3 HOXA4 HOXA6 HOXA7 HOXC4 HOXC6 HOXC9 HS2ST1 HS3ST3B1 HSBP1L1 HSD17B4 HSF4 HSP90B1 HSPA12A HSPB1 HSPBAP1 HYCC2 HYOU1 ICA1 ICAM1 ICAM5 IDH3G IDUA IFI27L2 IFI44L IFNGR2 IFRD2 IFT122 IFT172 IGF1 IGFLR1 IGHMBP2 IKBKB IKZF4 IL13RA1 IL17RC IL17RE IL18 IL4R IL7 ILK IMMT IMPACT INAVA INCENP INO80E INTS1 INTS12 INTS4 INTS6 INTS9 IQCN IQUB IRF3 IRF7 IRX4 ISCU ISG20 IST1 ITGA3 ITGA5 ITGA7 ITGA9 ITGAE ITGB3BP ITGB4 ITGB8 ITPA ITPKA ITPR1 ITSN2 IVD IVNS1ABP IWS1 IZUMO1 JAG2 JAK3 JMJD7 JMJD7-PLA2G4B JPH3 JPT2 KANK2 KANSL1 KANSL1L KAT5 KAT6B KAT8 KATNB1 KCNAB2 KCNJ13 KCNK1 KCNMB2 KCNN4 KCNQ1 KCNQ2 KCP KCTD17 KCTD19 KDM2B KDM3A KDM3B KDM4C KDM5B KDSR KHDC1 KHDC4 KHNYN KIAA0753 KIAA1549L KIAA1671 KIF12 KIF4A KIF5C KIF9 KIZ KLC1 KLC3 KLC4 KLHDC2 KLHDC4 KLHDC8A KLHL18 KLHL29 KLK11 KLKB1 KMT2E KMT5C KRT15 KRT7 KSR1 KSR2 KTN1 KYAT1 L1CAM L3MBTL1 L3MBTL2 L3MBTL3 LAMA5 LAMB2 LAMTOR1 LAMTOR5 LAP3 LCMT1 LDHB LDLRAP1 LEMD1 LEO1 LETM1 LGALS4 LHFPL3 LIME1 LIMK1 LIMS2 LINC02210-CRHR1 LIPE LIPT1 LLGL1 LLGL2 LMAN2 LMF1 LMNB1 LMNTD2 LMX1B LOC102724594 LONP2 LOXL1 LOXL2 LPP LRBA LRFN3 LRG1 LRP4 LRP5 LRP8 LRRC1 LRRC27 LRRC28 LRRC41 LRRC45 LRRC47 LRRC69 LRRC75B LRRC8A LRRK1 LRTOMT LRWD1 LTBP4 LTBR LTO1 LUC7L3 LY6E LY75-CD302 LYAR LYN LYPD6B LYPLAL1 LYRM1 LYRM9 LZTR1 MACF1 MACROD1 MACROD2 MACROH2A1 MAD1L1 MAEA MAGED1 MAGI1 MAGIX MAGOH MAN1B1 MANBA MAOB MAP1LC3B MAP1S MAP2K3 MAP2K5 MAP3K10 MAP3K11 MAP3K20 MAP4K5 MAP7D3 MAPK12 MAPK7 MAPKBP1 MAPRE3 MARCHF7 MARK4 MATCAP1 MAU2 MAX MBP MBTPS1 MC1R MCC MCEE MCM2 MCM5 MCM7 MCMDC2 MCPH1 MCRIP2 MDK MDP1 ME2 MECP2 MED15 MED21 MED25 MED26 MED8 MEF2C MEGF10 MEIS3 MELTF METAP2 METTL22 METTL25B METTL5 MFAP2 MFAP4 MFF MFGE8 MFSD11 MFSD6 MGAT1 MGAT4B MGAT5B MGMT MGRN1 MIA3 MIB1 MIB2 MICAL2 MICAL3 MICU1 MIDEAS MIDN MIGA1 MINK1 MIOS MLLT6 MLXIPL MLYCD MMEL1 MMP24 MMP24OS MMP25 MMP28 MMS22L MOCS1 MOK MON1B MORC2 MORF4L1 MORN1 MPC1 MPHOSPH10 MPI MPP1 MPST MPZL1 MRM3 MROH1 MRPL19 MRPL2 MRPL28 MRPL38 MRPL4 MRPL40 MRPL52 MRPS11 MRPS16 MRPS2 MRTFA MSI2 MSL1 MSRB3 MST1 MSTO1 MT1F MTA3 MTBP MTCL1 MTF2 MTFR1L MTHFD2L MTHFS MTMR10 MTMR3 MTMR4 MTSS1 MTSS2 MUC2 MUC4 MVD MVP MXI1 MYCBP2 MYDGF MYH10 MYH11 MYH14 MYH3 MYH9 MYL5 MYL6 MYO15A MYO15B MYO19 MYO1F MYO3B MYO5B MYO9B MYRF MZF1 MZT2A NAA10 NAA40 NADSYN1 NAGPA NAGS NANS NAPA NAPG NAPSA NAXD NAXE NBPF11 NBPF3 NCAPG2 NCK2 NCOA7 NCOR2 NDE1 NDEL1 NDRG2 NDRG4 NDUFS6 NDUFS7 NDUFS8 NDUFV2 NEB NEBL NECAB3 NEDD8-MDP1 NELFA NELFCD NEMF NEO1 NEURL1B NEXN NFATC1 NFE2L2 NFIC NFKBIB NGEF NGFR NGLY1 NHLRC3 NIN NINJ1 NINJ2 NKAP NKIRAS2 NKTR NKX1-2 NLRP1 NMI NOC3L NOD1 NOL3 NOL4L NOL6 NOL8 NOMO3 NOP2 NOP53 NOS3 NOSTRIN NOTCH1 NOX5 NPAS2 NPEPL1 NPHP4 NPIPA8 NPIPB12 NPM2 NPRL2 NR1H2 NR2C1 NR5A2 NRBP2 NREP NRF1 NSA2 NSD1 NSFL1C NSMAF NSMCE1 NTHL1 NTM NTN4 NUBP2 NUCB1 NUCLEOLIN NUDCD1 NUDT14 NUF2 NUMA1 NUMBL NUP133 NUP188 NUP214 NXN NXPH3 OAS3 OAZ1 OBSCN OCIAD2 OCLN ODAD1 ODC1 ODF2 OGFRL1 OGG1 OPLAH OR10A2 OR10A4 OR10A5 OR10AC1 OR1F1 OR2A42 OR2D2 OR2D3 ORC2 ORC5 OS9 OSBPL10 OSBPL5 OSBPL7 OSBPL9 OTUD7B OTULIN OXR1 P2RX4 P2RY11 P3H1 P3H4 PAAF1 PABIR3 PABPC4 PACC1 PACS1 PAFAH1B1 PAFAH1B2 PALB2 PALM PALS1 PAM16 PANK4 PANO1 PARD6G PASK PAWR PAX8 PAXIP1 PBX1 PBX2 PBX3 PBX4 PBXIP1 PCBD2 PCBP4 PCDHA1 PCDHA10 PCDHA11 PCDHA12 PCDHA13 PCDHA2 PCDHA3 PCDHA4 PCDHA5 PCDHA6 PCDHA7 PCDHA8 PCDHA9 PCDHAC1 PCDHAC2 PCGF2 PCGF3 PCM1 PCMTD1 PCNT PCOLCE PCSK4 PCSK6 PCSK7 PCTP PCYT1A PDCD6 PDE3B PDE4D PDE8A PDGFA PDHB PDLIM7 PDPK1 PDS5B PDSS1 PDXK PDZD2 PDZD7 PEDS1-UBE2V1 PELP1 PEX12 PEX14 PFDN1 PFKL PGA3 PGBDF PGD PGGHG PGGT1B PGM5 PHACTR1 PHACTR4 PHAX PHC2 PHF10 PHF11 PHGDH PHKG2 PHLDB1 PHLPP2 PHTF1 PHYKPL PI4KB PIAS1 PIDD1 PIERCE1 PIEZO1 PIF1 PIGG PIGL PIGS PIGT PIGW PIH1D1 PIK3CD PIN4 PIP5K1A PIP5KL1 PISD PKN1 PKP4 PLA2G4B PLA2G6 PLAG1 PLAT PLCB1 PLCG2 PLD1 PLD3 PLEKHA1 PLEKHA4 PLEKHA5 PLEKHA8 PLEKHG2 PLEKHG4 PLEKHG5 PLEKHH2 PLEKHJ1 PLEKHM1 PLEKHO1 PLGRKT PLIN4 PLIN5 PLK3 PLPBP PLPP2 PLXDC1 PLXNA1 PLXNB1 PMCH PMM1 PMPCB PMS2 PNKP PNPLA3 PNPLA6 PNPO PODXL POFUT2 POFUT3 POLD1 POLD2 POLD4 POLE3 POLG POLI POLK POLL POLQ POLR2F POLR2J POLR2J3 POLR3E POLR3H POLRMT POM121C POMGNT1 POMZP3 POU2F1 POU5F1B PPA2 PPAN PPAN-P2RY11 PPARG PPFIA1 PPFIA3 PPFIBP1 PPHLN1 PPIL6 PPL PPM1F PPM1G PPM1N PPP1CA PPP1R12A PPP1R12C PPP1R13B PPP1R16A PPP1R35 PPP1R37 PPP1R9B PPP2R2C PPP4C PPP4R1 PPP6R1 PQBP1 PRB1 PRB2 PRC1 PRCC PRCP PRDM1 PRDM15 PRDM16 PRELID3B PRKAG2 PRKAR1A PRKCH PRKCZ PRKD2 PRKD3 PRKG1 PRKX PRODH PROM1 PROM2 PROSER2 PRPF3 PRPF40B PRR11 PRR14 PRR7 PRSS12 PRSS22 PRSS23 PRSS3 PRXL2B PSD PSD4 PSEN2 PSG8 PSG9 PSIP1 PSMB10 PSMC2 PSMD1 PSMD11 PSMD12 PSMD14 PSME1 PSME2 PSMG2 PSMG4 PSORS1C1 PTCD1 PTCH1 PTGES3 PTGES3L-AARSD1 PTGR1 PTK2 PTK7 PTOV1 PTP4A3 PTPN23 PTPRE PTPRF PTPRG PTPRM PTPRS PTTG1IP PUF60 PUM1 PUS1 PVRIG PXDC1 PXN PXYLP1 PYGL PYM1 PYROXD1 QKI QTRT2 R3HDM1 RAB11B RAB11FIP2 RAB11FIP3 RAB11FIP5 RAB12 RAB13 RAB17 RAB18 RAB21 RAB22A RAB29 RAB30 RAB31 RAB3IP RAB40B RAB40C RAB42 RAB4B RAB6A RABAC1 RABEP1 RABGAP1L RABL2A RABL2B RAD50 RAD51B RAD54L2 RADIL RAI1 RAI14 RALGPS1 RALGPS2 RAMAC RANBP1 RANBP3 RAP1B RAP1GAP RAPGEF3 RASA4 RASA4B RASAL1 RASGEF1C RASGRP4 RASL10B RASSF1 RASSF4 RB1 RBAK RBAK-RBAKDN RBCK1 RBL2 RBM10 RBM25 RBM33 RBM34 RBM42 RBM5 RBMX2 RBP1 RBPJL RBPMS RC3H1 RCC1L RDX REEP5 REL RELB REPIN1 RETREG3 REX1BD REXO1 RFC1 RFX1 RGL3 RGL4 RGS12 RGS5 RGS9 RHBDF1 RHBDF2 RHOBTB1 RHOBTB2 RHOBTB3 RHOF RHOT2 RILPL1 RIOK1 RMI2 RMND5B RNASEH2C RNF103-CHMP3 RNF111 RNF123 RNF126 RNF169 RNF187 RNF2 RNF207 RNF213 RNF215 RNF31 RNF38 RNF40 RNF8 RNPS1 ROBO3 ROCK1 ROGDI RORA RP9 RPL19 RPL22 RPL31 RPLP2 RPN1 RPP25 RPS19BP1 RPS27A RPS6KA1 RPS6KA4 RPS6KB2 RPTOR RRBP1 RRM2B RRP12 RRP7A RSF1 RSKR RSRC1 RSU1 RTEL1 RTN4IP1 RTTN RUFY2 RUNDC1 RUNX2 S100PBP SACK1A SACK1G SAE1 SAFB2 SAMD4A SAP30BP SARAF SART1 SATB1 SATB2 SAXO5 SBF2 SCAF11 SCAMP2 SCAMP4 SCAMP5 SCARB2 SCARF1 SCFD1 SCLY SCMH1 SCN4A SCN8A SCRN3 SCUBE1 SCYL1 SDCBP2 SDCCAG8 SDF2 SDF2L1 SDK2 SEC11C SEC14L1 SEC14L4 SEC22C SEC62 SEC63 SECISBP2 SECISBP2L SEH1L SEL1L3 SELENOM SELENOS SELENOW SEMA3F SEMA4A SEMA4B SEMA4C SEMA4D SEMA6B SEPTIN11 SEPTIN4 SEPTIN5 SEPTIN9 SERAC1 SERBP1 SERINC2 SERPINB8 SERTAD3 SETD2 SEZ6L2 SF1 SF3A1 SF3A2 SF3B2 SFI1 SFSWAP SFXN3 SFXN5 SGMS1 SGPL1 SGSH SGSM3 SH2D4A SH2D5 SH3BP2 SH3BP5L SH3GLB2 SH3PXD2A SH3TC2 SH3YL1 SHANK2 SHC2 SHCBP1L SHKBP1 SHPK SHPRH SIGIRR SIMC1 SINHCAF SIPA1 SIPA1L2 SIPA1L3 SIRAL1 SIRPA SIVA1 SIX5 SKIC3 SKP1 SLA2 SLC12A2 SLC12A4 SLC12A9 SLC13A2 SLC13A4 SLC14A2 SLC16A1 SLC16A3 SLC19A1 SLC22A23 SLC24A1 SLC25A1 SLC25A10 SLC25A12 SLC25A15 SLC25A17 SLC25A19 SLC25A25 SLC25A4 SLC25A45 SLC25A53 SLC26A11 SLC26A7 SLC2A1 SLC2A11 SLC2A8 SLC30A3 SLC30A7 SLC33A2 SLC35A2 SLC35A3 SLC35B1 SLC35B3 SLC35F1 SLC35H1 SLC36A4 SLC38A10 SLC38A5 SLC38A9 SLC43A3 SLC44A3 SLC46A1 SLC47A1 SLC48A1 SLC49A3 SLC4A9 SLC50A1 SLC51A SLC52A2 SLC5A10 SLC66A2 SLC67A1 SLC6A9 SLC7A6 SLC8A2 SLC9A3 SLC9D1 SLCO3A1 SLCO4A1 SLFNL1 SLIRP SLK SLTM SLU7 SMAD3 SMAD5 SMAD6 SMAP1 SMARCA2 SMARCA5 SMARCB1 SMARCE1 SMC4 SMG1 SMG9 SMIM15 SMIM7 SMNDC1 SMO SMTN SMUG1 SMURF1 SMYD2 SNAP23 SNCAIP SNIP1 SNRNP40 SNRNP70 SNRPA SNRPE SNRPF SNU13 SNW1 SNX1 SNX15 SNX27 SNX8 SORBS3 SOX13 SP110 SP140L SPACA6 SPAG4 SPAG5 SPAG6 SPAG7 SPATA21 SPATA3 SPATA31G1 SPC24 SPCS2 SPDYE1 SPDYE2 SPDYE3 SPEF2 SPG7 SPHK2 SPIDR SPIRE2 SPOCD1 SPOCK2 SPON2 SPOPL SPRTN SPRY1 SPSB3 SPTAN1 SPTBN2 SPTBN4 SPTBN5 SPTLC1 SPTLC3 SQSTM1 SRCIN1 SREK1 SRMS SRP19 SRP54 SRPK1 SRPK2 SRRM1 SRRM2 SRRT SRSF11 SSB SSBP3 SSR4 SSRP1 ST13 ST14 ST20-MTHFS ST3GAL1 ST3GAL2 ST3GAL3 ST6GALNAC4 ST6GALNAC6 ST7 STAG3 STAMBP STARD10 STARD3 STARD4 STAT6 STAU2 STIM1 STK10 STK11IP STK25 STK3 STRADA STRIP1 STRIP2 STRN4 STX18 STX1A STX4 STXBP2 SUGP2 SULT1C2 SUMO3 SUPT3H SUPT5H SUPT6H SUSD1 SVIL SYCP3 SYMPK SYN2 SYNE4 SYNGAP1 SYNJ2 SYNRG SYTL1 SYTL3 SZRD1 SZT2 TAB3 TACC3 TACO1 TACR1 TAF10 TAF12 TAF15 TAF1B TAF1C TAF4 TAF6 TAOK3 TARBP2 TAS2R41 TAS2R60 TBC1D10A TBC1D10C TBC1D14 TBC1D22A TBC1D22B TBC1D23 TBC1D24 TBC1D30 TBC1D5 TBC1D7 TBC1D9 TBC1D9B TBCA TBCE TBCEL TBL3 TCEA2 TCERG1 TCF25 TCF7L2 TCIRG1 TDRKH TEN1 TERF1 TEX14 TEX264 TFAP2A TFAP4 TFB1M TFPI TFR2 TGFB1 THAP3 THAP7 THOC1 THOC5 THOC6 THY1 TIAM1 TIAM2 TIGAR TIMM17B TIMM44 TIMM8A TINAGL1 TIPE1 TJP2 TLE3 TM9SF3 TMC1 TMC6 TMC8 TMED2 TMEM120B TMEM131 TMEM132E TMEM134 TMEM144 TMEM161B TMEM18 TMEM184A TMEM185A TMEM198 TMEM214 TMEM217 TMEM238L TMEM25 TMEM254 TMEM259 TMEM268 TMEM39A TMEM39B TMEM50B TMEM51 TMEM62 TMEM80 TMEM86B TMEM92 TMEM94 TMEM9B TMF1 TMPRSS11A TMPRSS11D TMPRSS11F TMX3 TNFRSF10A TNFRSF10C TNFRSF25 TNFRSF6B TNIK TNK1 TNK2 TNNC1 TNNI3 TNNT1 TNPO1 TNRC18 TNRC6A TNRC6B TNS2 TNS4 TNXB TOLLIP TOMM5 TOP3B TOP6BL TOR2A TOX2 TP53I11 TP53I13 TP53I3 TPCN1 TPCN2 TPD52 TPM2 TPM3 TPR TPRN TRAIP TRAP1 TRAPPC10 TRAPPC12 TRAPPC6B TREX2 TRHDE TRIM14 TRIM27 TRIM35 TRIM41 TRIM5 TRIM52 TRIM6 TRIM6-TRIM34 TRIM62 TRIM68 TRIM8 TRIP6 TRIQK TRMT1 TRMT2A TRMT61A TRMU TRPM4 TRPV1 TRUB1 TSC2 TSGA10 TSHZ2 TSLIG1 TSLIG3C TSNAX TSPAN14 TSPAN17 TSPAN18 TSPAN3 TSPAN4 TSPAN6 TSPEAR TSPYL2 TSR1 TST TTC16 TTC21A TTC3 TTC36 TTC4 TTC7A TTF2 TTLL5 TTYH1 TUBB6 TUBE1 TUBG2 TULP4 TUT4 TVP23B TXNDC11 TXNL1 TXNRD2 TYK2 TYMP TYMS TYW1 U2AF1 UACA UBA5 UBAC1 UBAC2 UBAP2 UBE2D4 UBE2R2 UBE2V1 UBE4B UBFD1 UBL4A UBL7 UBOX5 UBR1 UBTF UBXN4 UBXN6 UBXN8 UCHL5 UCK1 UCK2 ULK1 UNC119 UNC13A UNC13B UNC45A UNC5B UNK UNKL UPF1 UPF3A UPK3BL2 UQCRH USF3 USP15 USP25 USP3 USP42 USP47 USP48 USP53 USP54 USP6NL UST UVSSA VAC14 VASH2 VASP VAV2 VEGFA VILL VIPR1 VMA22 VPS26A VPS26C VPS33A VPS33B VPS35 VPS37B VPS53 VPS9D1 VRK1 VRK3 VSIG8 VTI1B VWDE WASF3 WASHC1 WASHC2C WDR18 WDR24 WDR26 WDR4 WDR41 WDR62 WDR74 WDR91 WDTC1 WFIKKN1 WHR1 WNK2 WNT2B WWC1 WWOX WWP2 XBP1 XRRA1 XXYLT1 YARS1 YBX3 YIF1B YPEL4 YTHDF2 YWHAB YY1AP1 ZAP70 ZBTB1 ZBTB20 ZBTB25 ZBTB38 ZC2HC1A ZC3H12C ZC3H4 ZC3H7A ZC3H7B ZC3HC1 ZCCHC2 ZDHHC11 ZDHHC13 ZDHHC20 ZDHHC24 ZFAND2A ZFAT ZFPL1 ZFPM1 ZFR ZFTRAF1 ZFX ZFYVE19 ZFYVE26 ZFYVE28 ZG16B ZGPAT ZHX1-C8orf76 ZMIZ2 ZMPSTE24 ZMYND19 ZMYND8 ZNF132 ZNF155 ZNF200 ZNF215 ZNF236 ZNF248 ZNF274 ZNF276 ZNF277 ZNF341 ZNF37A ZNF383 ZNF384 ZNF385C ZNF397 ZNF414 ZNF444 ZNF446 ZNF480 ZNF483 ZNF506 ZNF516 ZNF518B ZNF530 ZNF544 ZNF552 ZNF566 ZNF582 ZNF586 ZNF589 ZNF596 ZNF609 ZNF653 ZNF670 ZNF671 ZNF678 ZNF695 ZNF7 ZNF707 ZNF709 ZNF75A ZNF761 ZNF766 ZNF775 ZNF778 ZNF8 ZNF814 ZNF827 ZNF862 ZNF875 ZNFX1 ZNHIT3 ZNRD2 ZNRF3 ZP1 ZSCAN30 ZSCAN5A ZSWIM6 ZSWIM9 ZZEF1
Column: 12943_2024_2090_MOESM4_ESM.xlsx-HCT116-Unnamed_12

Paper: PMC11363613 (part 2 of 2)
